Gene lists read by software from the paper's tables and supplementary files (Rummagene). Names were converted to human gene symbols, whatever the organism studied; row order is not kept.

Genes (6): CXCL10 TNF IL6 GCLC HSP90AA1 HMOX1
Column: 12974_2022_Article_2491.nxml--Primer
Caption: For RNA isolation, tissues were placed in homogenization tubes containing **1**  List of used primers for PCR analysis, s: sense; as: anti-sense; AT: annealing temperatureHO-1GCLCNqo1Txnrd1IL-6TNF-aCXCL10IL-1bCyclophilin AHsp90

Paper: PMC9169394
